Paper: PMC10025454 (part 1 of 4)
Gene lists read by software from the paper's tables and supplementary files (Rummagene). Names were converted to human gene symbols, whatever the organism studied; row order is not kept.

Column: mmc6.xlsx-basal-Gene
Caption: with growth factors and estrogen signaling as well as mammary gland development (Figure S4B; **Table S5**)  Table S5. Genes found upregulated in each cell subcluster relative to other subclusters from the same cell type, related to Figures 2–7
Genes (1571): A2M AAK1 AAMDC ABCA10 ABCA5 ABCB1 ABCC3 ABHD2 ABHD3 ABI3BP ABLIM1 ABR ABTB3 ACAT1 ACOT13 ACOT9 ACOX3 ACSM3 ACTA2 ACTG1 ACTG2 ACTN1 ACTN4 ACTR3 ACVR1 ADAM12 ADAMTS1 ADAMTS18 ADAMTS2 ADAMTS5 ADAMTS9 ADCY2 ADCY9 ADD3 ADGRB3 ADGRD2 ADGRL2 ADGRL3 ADIPOR2 ADTRP AEBP2 AFF3 AFF4 AGAP1 AGBL4 AGBL5 AGO2 AGPAT3 AGPAT4 AHCYL2 AHI1 AHNAK AHSA1 AK3 AK5 AKAP13 AKAP19 AKAP6 AKAP9 AKIRIN1 AKT3 ALDH2 ALDH7A1 ALX4 AMD1 AMOTL1 ANAPC16 ANGPT2 ANGPTL4 ANK2 ANKH ANKRD26 ANKRD30A ANKRD36B ANKRD36C ANKS1B ANKUB1 ANO6 ANTXR1 ANXA11 ANXA2 ANXA3 AOPEP APLP2 ARF4 ARHGAP24 ARHGAP29 ARHGAP5 ARHGEF10 ARHGEF18 ARHGEF26 ARHGEF3 ARHGEF35 ARID5A ARID5B ARIH1 ARK2N ARL13B ARL15 ARL17B ARMCX4 ARMH4 ARRB1 ASAP1 ASB3 ASPH ASTL ASTN2 ATAD3C ATE1 ATF3 ATF7 ATF7IP ATF7IP2 ATM ATOSA ATP1A1 ATP1B3 ATP2A2 ATP2B1 ATP2C1 ATP6V1D ATP8B1 ATP9B ATXN7L1 AUH AVIL AXIN1 AZIN1 B2M B4GALT1 BACE2 BACH2 BAG3 BANP BARD1 BCAR3 BCAS3 BCL11A BCL2 BCL2L14 BCL6 BCR BEAN1 BEX2 BEX3 BICC1 BICD1 BID BMERB1 BMP5 BMPR2 BPTF BRD4 BRINP1 BTBD2 BTG1 BTG2 BZW2 C17orf67 C1orf21 C5AR1 C9orf72 CACNA2D1 CACNB2 CACNB4 CACUL1 CACYBP CADM2 CADPS2 CALD1 CALM2 CAMSAP2 CAMTA1 CAP2 CAPN12 CAPZB CASZ1 CATSPERB CATSPERT CAV1 CAV2 CAV3 CBFB CBLB CBR4 CC2D2A CCDC138 CCDC144A CCDC171 CCDC18 CCDC6 CCN1 CCN2 CCNC CCND2 CCND3 CCNH CCNL1 CCNT1 CCT4 CD200 CD302 CD44 CD63 CD81 CD9 CDC14B CDC42EP4 CDH1 CDH11 CDH12 CDH13 CDH23 CDH3 CDIN1 CDK14 CDK6 CDKL1 CDKN1A CDRT4 CEBPB CEBPD CEBPZ CELF6 CELSR1 CEMIP CEMIP2 CEP290 CERS6 CFAP70 CFAP92 CFL1 CGGBP1 CGNL1 CHCHD2 CHD1 CHD9 CHL1 CHMP6 CHORDC1 CHSY1 CIRBP CLIC4 CLIP1 CLN5 CLP1 CLU CMIP CMTM6 CMTM7 CMTM8 CNKSR3 CNN1 CNN2 CNN3 CNNM2 CNNM4 CNTN1 CNTN4 COBLL1 COL12A1 COL14A1 COL16A1 COL23A1 COL4A1 COL4A2 COL4A5 COL4A6 COL7A1 COMMD2 COPS8 CORO1C CPE CPQ CREB3L2 CREB5 CREBBP CRISPLD1 CRK CRLF3 CRMP1 CRTC1 CRY1 CRYAB CRYBG1 CSAD CSNK1A1 CSRNP3 CTBP2 CTIF CTNNAL1 CTNNB1 CTTNBP2 CWF19L2 CYBRD1 CYP2E1 CYP39A1 CYP51A1 CYRIA CYRIB CYSTM1 D2HGDH DAAM1 DAPK2 DAZAP2 DBN1 DCAKD DCLK2 DDAH1 DDR2 DDX17 DDX18 DDX21 DDX24 DDX3X DDX5 DEAF1 DECR1 DENND1A DENND2B DENND5A DEPTOR DGKD DGKH DGLUCY DHRS3 DHX32 DHX34 DIAPH1 DIAPH2 DIO2 DIP2B DIP2C DIPK1A DLC1 DLG2 DLG5 DMD DNAH14 DNAJA1 DNAJA4 DNAJB1 DNAJB4 DNAJB6 DNAJC9 DOCK1 DOCK10 DOCK11 DOCK2 DOCK3 DOCK4 DOCK5 DOCK8 DOK5 DPF1 DPP6 DPYD DPYSL3 DRC8 DRC9 DRG1 DSCAM DSCAML1 DSG3 DST DTNA DUOX1 DUSP1 DUSP10 DUSP16 DUSP4 DUSP6 DYNC2H1 DYNLT1 DZIP1L ECHDC2 ECT2 EDN3 EDNRA EEF1A1 EEF1B2 EEIG2 EEPD1 EFEMP1 EFHD1 EFNA5 EGFR EGR1 EGR3 EHBP1 EHBP1L1 EHD4 EIF1 EIF1AX EIF4A1 EIF5 ELF2 ELK3 ELL2 ELMO1 ELOVL5 EMC3 EML4 EMP2 ENAH ENG ENO1 ENOSF1 ENPP1 ENSA ENY2 EOGT EP400 EPAS1 EPB41L2 EPHB1 EPN1 EPS8 ERAP1 ERBB4 ERCC1 ERG ERI2 ERO1B ERRFI1 ESR1 ESR2 ESRRG ESYT1 ESYT2 ETF1 ETS2 ETV5 EVA1C EXT1 EYA2 EYS EZR F3 F8 FAAH2 FAM120B FAM168A FAM174B FAM177A1 FAM184A FAM184B FAM193A FAM194C FAM81A FAT1 FAT3 FAU FAXDC2 FBH1 FBLN1 FBN2 FBRSL1 FBXL13 FBXL14 FBXL18 FBXL20 FBXL7 FBXO11 FBXO32 FBXW8 FERMT2 FERMT3 FEZ2 FGF1 FGF14 FGFR1 FHL2 FHOD3 FILIP1L FKBP4 FKBP5 FKRP FLI1 FLNA FLNB FLRT2 FMN1 FMO2 FNBP1L FNDC3A FOS FOSB FOSL2 FOXK2 FOXP1 FOXP4 FRAS1 FRMD6 FRS2 FRY FSTL1 FSTL4 FTH1 FTL FUT8 GAB2 GALM GALNT10 GALNT14 GALNT17 GALNT18 GALNT8 GARIN1A GAS2 GAS7 GATA3 GCLM GCNA GCNT1 GEM GEN1 GFRA1 GIGYF1 GIPC2 GLCCI1 GLCE GLI3 GLIS3 GLS GNAL GNAQ GNAS GNG7 GOLGA8A GOSR2 GPBP1 GPC3 GPC5 GPC6 GPHN GPHRA GPM6B GPSM2 GRAMD1B GRAMD1C GRAMD2B GRB10 GRIK3 GRIP1 GRK4 GRK5 GRK7 GSE1 GTF2B GTF2I GTF2IRD1 H3-3B HACD1 HADH HADHB HAPLN3 HAVCR2 HDAC4 HECTD2 HECW1 HERPUD1 HHAT HIBADH HIP1 HIVEP1 HIVEP2 HLA-E HLF HMCN1 HMGB1 HMGCLL1 HNRNPAB HNRNPF HOMER1 HOMER2 HOOK2 HPN HS6ST1 HSD17B14 HSP90AA1 HSP90AB1 HSPA1A HSPA1B HSPA4 HSPA4L HSPA5 HSPA8 HSPA9 HSPB1 HSPD1 HSPE1 HSPH1 HUNK HYCC1 IAH1 ID4 IER2 IFFO2 IFI16 IFNGR2 IFRD1 IGFBP2 IGFBP4 IGSF9B IL13RA1 IL17RA IL17RD IL1RAPL1 IL1RAPL2 IL20RA IL34 IL3RA IL4R IL6ST IL7 INPP1 INPP4B INSR INSYN2A INSYN2B INTS12 INTS6 INVS IQANK1 IQCJ-SCHIP1 IQGAP1 IQSEC1 IRAG1 IRF1 IRS2 ISM1 ITFG2 ITGA1 ITGA6 ITGA9 ITGB1 ITGB4 ITGB6 ITGB8 ITGBL1 ITIH5 ITM2B ITPR1 ITPR2 ITPR3 ITPRIP JAK1 JAM2 JAZF1 JPH2 JUN JUNB JUND KALRN KANK1 KANSL1 KANSL1L KANTR KAT2B KAT6B KCNC2 KCND2 KCNJ14 KCNK1 KCNK6 KCNMA1 KDM2A KDM4B KDM5A KDSR KHDC1 KIAA0232 KIAA0586 KIAA0930 KIAA1217 KIAA1671 KIAA1755 KIF5B KIF7 KIRREL1 KLF10 KLF13 KLF6 KLF7 KLHDC2 KLHL2 KLHL28 KLHL42 KLK5 KLRD1 KREMEN1 KRR1 KRT14 KRT17 KRT5 KRT7 KRT86 LAMA1 LAMC1 LAMC2 LARGE1 LATS2 LCP1 LDB2 LDHA LDLR LEF1 LGR4 LGR6 LHFPL2 LIFR LIMA1 LIMK2 LIMS2 LITAF LLGL2 LMNA LMOD1 LMTK3 LONP1 LONRF2 LOXL2 LPAR1 LPAR6 LPIN1 LPP LRAT LRIG3 LRP1B LRP2BP LRP6 LRRC23 LRRC37A2 LRRC37A3 LRRC41 LRRC8A LRRC8D LRRTM4 LTBP1 LTBP2 LTBR LUC7L3 LUZP1 LUZP2 LYRM2 LZTS1 MACF1 MAFF MAGI2 MAK MALRD1 MAML2 MAML3 MAOA MAP1B MAP2 MAP2K6 MAP3K1 MAP3K14 MAP3K20 MAP4 MAPKAPK2 MARK1 MARK4 MAST4 MAT2A MBNL1 MBNL2 MBOAT7 MBP MCAM MCC MCF2L2 MEF2B MEIS2 MET MFAP3L MFSD2B MGAT5 MGMT MGP MGST2 MICAL2 MICAL3 MICU1 MID1 MIDN MKNK2 MLF1 MLLT3 MME MMP16 MMP24 MMP24OS MORF4L2 MPHOSPH8 MPPED2 MPRIP MRC2 MROH9 MRPS6 MRTFA MSH2 MSH4 MSN MSRB3 MT-ATP6 MT-CO1 MT-CO2 MT-CO3 MT-CYB MT-ND1 MT-ND3 MT-ND4 MT1E MT1X MT2A MTAP MTSS1 MTUS1 MVB12B MVP MXI1 MYADM MYBPC1 MYC MYCBP2 MYH11 MYH14 MYH9 MYL12A MYL9 MYLK MYO10 MYO15A MYO15B MYO1D MYO1E MYO1F MYO1H MYO9A MYO9B MYOF MYOM1 NAA15 NAALADL2 NABP1 NACA NALCN NAMPT NAPA NASP NAV3 NBEA NCALD NCK2 NCKAP5L NCMAP NCOR2 NDEL1 NDUFA10 NEDD9 NEGR1 NEO1 NES NETO2 NEURL1 NEXN NFASC NFATC1 NFATC2 NFIA NFIL3 NFIX NFKBIZ NHS NHSL1 NIBAN1 NISCH NKAIN2 NMRAL1 NNMT NOP58 NOS1AP NOVA1 NPAS3 NPTN NR2E3 NR3C1 NR4A1 NR4A2 NR4A3 NRCAM NRG1 NRG2 NRP1 NRP2 NSD2 NT5DC3 NTM NTN4 NTRK3 NUCB1 NUDC NUDT4 NUFIP2 NXN NYAP2 OAT OGDH OGFRL1 OGT OMG OPA3 OPHN1 ORAI2 OSBPL9 OSMR OTULIN OVCH1 OVCH2 OVOL2 OXR1 OXTR P4HA1 P4HA2 PABPC1 PACS1 PAK5 PALLD PALM2AKAP2 PALS1 PAM PAMR1 PAPPA PARD3B PARVA PATJ PAWR PCDH7 PCDH9 PCMTD1 PCSK7 PDCD4 PDE1C PDE4D PDE5A PDGFA PDGFC PDGFD PDGFRA PDK4 PDLIM1 PDLIM3 PDLIM4 PDLIM5 PDLIM7 PDXDC1 PDZD2 PDZRN3 PEBP4 PER1 PER2 PFKFB3 PFKFB4 PHF21A PHF21B PHF3 PHLDB2 PHLPP1 PHYKPL PI15 PI4K2A PICALM PIK3C2G PILRA PIP5K1B PKD2L2 PKNOX1 PKP2 PLA2G6 PLA2R1 PLCB1 PLCB4 PLCE1 PLCH2 PLCL1 PLCZ1 PLD5 PLEKHA1 PLEKHA4 PLEKHA5 PLEKHA7 PLEKHG2 PLEKHG6 PLPP1 PLPP3 PLPPR1 PLS3 PLSCR1 PLXDC2 PLXNB1 PMEPA1 PMVK PNISR PNPLA7 PNRC1 POGZ POLR2A POSTN POU2F1 POU2F2 PPARA PPARD PPFIA2 PPFIBP2 PPIA PPL PPP1CB PPP1R10 PPP1R12A PPP1R12B PPP1R15A PPP2CB PPP2R5C PPP3CA PPP4R1 PRAG1 PRICKLE1 PRKAG2 PRKAR1B PRKCA PRKCE PRKD2 PRKG1 PRMT9 PRNP PROM1 PROS1 PRPSAP1 PRR16 PRRX1 PRSS48 PRUNE2 PSD3 PSMA3 PSME4 PSTPIP2 PTEN PTGES3 PTK7 PTMA PTOV1 PTPN14 PTPN21 PTPN3 PTPN6 PTPRF PTPRG PTPRM PTPRS PTRH2 PWWP3A PXDC1 PXDNL PXN PYGM RAB11A RAB11FIP3 RAB27A RAB31 RAB40C RAB43 RAB5A RAB8A RAD9A RAI14 RALGPS2 RAP1A RAPGEF1 RAPGEF2 RAPGEF5 RAPH1 RARB RASA1 RASAL2 RASGEF1B RASSF3 RASSF5 RBBP8 RBFOX1 RBIS RBM26 RBM39 RBM4B RBM5 RBMS2 RBMS3 RBPMS RCAN1 RCAN3 RCC1 RCN1 RCOR1 REL REPS2 RERG RERGL RFFL RFX2 RGL3 RHOU RIC3 RIF1 RIGI RIMS2 RIN2 RMC1 RNF144B RNF150 RNF152 RNF213 RNF214 RNF217 RNF24 ROBO1 ROCK2 ROR1 RORA RPA3 RPH3AL RPL10 RPL10A RPL11 RPL12 RPL13 RPL13A RPL14 RPL15 RPL17 RPL18 RPL18A RPL19 RPL21 RPL22 RPL23A RPL24 RPL26 RPL27A RPL28 RPL29 RPL3 RPL30 RPL32 RPL34 RPL35 RPL35A RPL36 RPL36A RPL37 RPL37A RPL39 RPL41 RPL5 RPL6 RPL7 RPL7A RPL8 RPL9 RPLP0 RPLP1 RPLP2 RPRD2 RPS12 RPS13 RPS14 RPS15 RPS15A RPS16 RPS18 RPS19 RPS2 RPS20 RPS21 RPS23 RPS24 RPS25 RPS26 RPS27 RPS27A RPS28 RPS29 RPS3 RPS3A RPS4X RPS5 RPS6 RPS6KA5 RPS7 RPS8 RPS9 RPSA RSRP1 RSU1 RTN1 RTN4 RUNX1 RUNX1T1 RWDD1 RYR3 S100A6 SAA1 SAMD4A SAP30BP SARAF SAT1 SBNO2 SCD5 SCML1 SCN2A SCN3A SCUBE2 SDC3 SDK1 SDK2 SEC13 SEC14L1 SELENOM SEMA3A SEMA3D SEMA4A SEMA4B SEMA5A SEMA6D SEPTIN11 SERGEF SERP1 SERPINA3 SERPINB1 SERPINH1 SERTAD2 SESN3 SETX SF1 SFMBT2 SFRP1 SGCD SGMS2 SGSM1 SH3BGR SH3BGRL SH3BP4 SH3BP5 SH3D19 SH3RF1 SHC4 SHLD1 SHROOM3 SIAH1 SIK2 SIK3 SIPA1L1 SIPA1L3 SIRAL2 SKI SKIL SKP1 SLC12A2 SLC16A3 SLC16A7 SLC19A2 SLC1A2 SLC22A23 SLC25A25 SLC25A43 SLC25A48 SLC27A1 SLC2A9 SLC35D4 SLC35F3 SLC38A2 SLC39A11 SLC39A14 SLC4A5 SLC5A3 SLC66A2 SLC7A14 SLC9A1 SLCO2A1 SLCO3A1 SLIT3 SLMAP SMAD3 SMARCA2 SMARCC2 SMC1B SMC5 SMOC2 SMTN SNCA SND1 SNRNP70 SNX3 SOCS3 SOD2 SORBS1 SORBS2 SORCS1 SOX10 SOX5 SP100 SPACA6 SPDYA SPDYE2 SPDYE3 SPECC1L SPEF2 SPINT2 SPON1 SPON2 SPRED1 SQSTM1 SRA1 SRF SRGAP1 SRP19 SRSF10 SRSF3 SRSF5 SRSF7 SSBP2 SSUH2 ST13 ST6GAL1 ST6GALNAC2 ST6GALNAC5 ST8SIA2 STAC STAC2 STAMBPL1 STAT3 STAT5B STIM2 STIP1 STK17A STK38L STK39 STOM STOX2 STRAP STRBP STRN3 STX12 STYXL1 SUGCT SULF1 SULF2 SUMF1 SVIL SWAP70 SYAP1 SYN2 SYN3 SYNC SYNE2 SYNM SYNPO2 SYT1 SYT12 SYT2 SYT8 SYTL2 TAGLN TANC1 TANK TAOK3 TARS3 TBC1D22A TBC1D4 TBC1D5 TBCK TBL1X TBL1XR1 TCF25 TCF4 TCF7 TCF7L2 TCP1 TCTN3 TEAD1 TECR TENM2 TENT4A TENT5B TES TESC TESK2 TET3 TEX14 TEX2 TFCP2 TGFB1 TGFBR2 TGFBR3 THBS1 THSD4 THSD7A THSD7B TIAM2 TIMP3 TIPARP TJP1 TLE1 TLE3 TLE4 TMBIM6 TMC4 TMCO4 TMEFF2 TMEM106A TMEM108 TMEM117 TMEM131L TMEM14B TMEM163 TMEM178A TMEM184C TMOD3 TMSB10 TMTC2 TMX2 TNC TNFRSF10B TNFRSF10D TNK2 TNNI2 TNS1 TNS3 TNS4 TNXB TOB1 TOM1L2 TOX TPCN1 TPD52L1 TPM1 TPM2 TPM4 TPT1 TRABD2B TRAF5 TRAPPC12 TRIM13 TRIM5 TRIM9 TRIO TRIP11 TRMT11 TRMT9B TRPM3 TRPV1 TRRAP TSBP1 TSHZ2 TSLIG1 TSPAN14 TSPAN5 TSPAN9 TSPYL2 TSTD3P TTC14 TTC19 TTC28 TTC3 TTN TUBA1A TUBA1C TUBB6 TXNIP TXNL4A TYW1 UACA UBASH3B UBC UBE2B UBE2H UBE2O UBR1 UCK2 UNC13D UNC5C UNK UNKL UPP2 USP25 USP31 USP32 USP45 USP53 UTRN VAV2 VAV3 VCL VCP VDR VGLL4 VPS13A VPS37B VPS37C VPS53 WBP2NL WDR12 WDR37 WDR6 WDR86 WEE1 WIF1 WLS WNK2 WNT2B WWTR1 XKR6 XPO1 XYLB XYLT1 YBX3 YES1 YIPF4 YLPM1 YME1L1 YWHAQ YWHAZ ZBTB20 ZBTB38 ZBTB4 ZC3HAV1 ZC4H2 ZDHHC14 ZDHHC23 ZFAND2A ZFAND5 ZFP36 ZHX2 ZMAT4 ZNF263 ZNF292 ZNF302 ZNF331 ZNF385D ZNF417 ZNF462 ZNF490 ZNF516 ZNF518A ZNF521 ZNF532 ZNF544 ZNF565 ZNF609 ZNF644 ZNF652 ZNF7 ZNF704 ZNF787 ZNF827 ZNF83 ZNF846 ZSWIM5 ZYX

Column: mmc6.xlsx-fibroblast-Gene
Genes (2139): A2M A4GALT ABCA1 ABCA10 ABCA3 ABCA6 ABCA8 ABCA9 ABCB5 ABCC1 ABCC9 ABHD12 ABHD3 ABHD5 ABI2 ABI3BP ABL1 ABL2 ABLIM1 ABLIM2 ABLIM3 ABR ABTB1 ABTB2 ACACA ACACB ACADL ACADVL ACAP3 ACBD6 ACER3 ACKR3 ACOT9 ACOX1 ACSL1 ACSS3 ACTN4 ACVR1B ACVR2A ACYP2 ADA ADAM12 ADAM22 ADAM33 ADAM9 ADAMTS1 ADAMTS12 ADAMTS14 ADAMTS15 ADAMTS16 ADAMTS19 ADAMTS2 ADAMTS3 ADAMTS5 ADAMTS6 ADAMTS9 ADAMTSL1 ADAMTSL2 ADAMTSL3 ADAMTSL4 ADARB1 ADCY2 ADCY7 ADD1 ADD3 ADGRA2 ADGRD1 ADGRE5 ADGRL2 ADGRL3 ADH1B ADHFE1 ADIRF ADK ADRA1A AEBP1 AEBP2 AFAP1 AFAP1L1 AFAP1L2 AFDN AFF3 AFG1L AGAP1 AGL AGMO AGPAT3 AGPAT4 AGPS AGTR1 AHCTF1 AHCYL2 AHDC1 AHNAK AHNAK2 AHR AIDA AK5 AKAP1 AKAP12 AKAP13 AKAP7 AKAP8L ALCAM ALDH1A1 ALDH1A2 ALDH2 ALDH3A2 ALDH7A1 ALX4 AMOTL1 AMPH ANAPC16 ANGPT1 ANGPTL2 ANGPTL4 ANK2 ANK3 ANKDD1A ANKDD1B ANKFN1 ANKH ANKRD12 ANKRD26 ANKRD28 ANKRD30A ANKRD33B ANKRD36B ANKRD36C ANKRD44 ANKRD50 ANKRD6 ANKS1A ANKS1B ANKS3 ANO4 ANO6 ANOS1 ANTXR1 ANTXR2 ANXA1 ANXA11 ANXA3 ANXA4 ANXA5 AOPEP AOX1 AP3D1 AP3S2 AP4E1 APBB1IP APBB2 APCDD1 APOD APOL3 APP APPL2 ARFGAP1 ARFGAP3 ARFGEF1 ARGLU1 ARHGAP10 ARHGAP12 ARHGAP15 ARHGAP17 ARHGAP18 ARHGAP20 ARHGAP21 ARHGAP23 ARHGAP24 ARHGAP26 ARHGAP28 ARHGAP29 ARHGAP31 ARHGAP35 ARHGAP42 ARHGAP44 ARHGAP6 ARHGEF10 ARHGEF10L ARHGEF17 ARHGEF2 ARHGEF25 ARHGEF26 ARHGEF28 ARHGEF3 ARHGEF7 ARID1A ARID5B ARIH1 ARIH2 ARMC9 ARMH3 ARPC1A ARPC2 ARRB1 ARRDC3 ASAP2 ASCC3 ASPA ASPH ASTN2 ASXL1 ATF3 ATG7 ATL1 ATM ATP10A ATP10D ATP1A1 ATP1B3 ATP2B1 ATP2B4 ATP5MC2 ATP8B2 ATR ATRNL1 ATXN1 AUH AUTS2 AXL AZGP1 B2M B4GALT1 B4GALT5 BABAM2 BACE2 BACH2 BASP1 BBOF1 BBS9 BBX BCAT2 BCL2 BCL2L1 BCL6 BCL7C BCR BDKRB2 BICC1 BIN1 BIN3 BLTP1 BMERB1 BMP1 BMP2K BMPER BMPR1B BNC2 BOC BTD BTG2 C11orf58 C11orf96 C12orf75 C14orf132 C17orf58 C1QTNF7 C1R C1S C1orf21 C2CD2 C2CD5 C3 C7 C8orf34 C9orf85 CA12 CAB39 CAB39L CABLES1 CACHD1 CACNA1D CACNA2D3 CACNB2 CACNB4 CADPS CADPS2 CALCOCO1 CALCRL CALD1 CALN1 CALU CAMK1D CAMK2D CAMK2G CAMTA1 CAP2 CAPN2 CAPN7 CAPS2 CAPZB CARF CARMIL1 CASK CAV1 CAV2 CAVIN1 CBLB CBX5 CC2D2B CCBE1 CCDC102B CCDC122 CCDC170 CCDC171 CCDC186 CCDC3 CCDC6 CCDC80 CCDC91 CCN1 CCN2 CCN5 CCND3 CCNH CCNI CCNL1 CCNL2 CCNY CCPG1 CCSER1 CCSER2 CD34 CD36 CD44 CD55 CD82 CD99 CDADC1 CDC16 CDC27 CDC42BPB CDC42EP4 CDC73 CDH11 CDH13 CDH23 CDHR3 CDK13 CDK14 CDK17 CDK6 CDON CDR2 CDRT4 CDS2 CELF2 CEMIP CEMIP2 CENPP CEP104 CEP112 CEP128 CEP290 CEP44 CEP70 CEP85L CERS4 CERS6 CFAP251 CFAP44 CFAP91 CFD CFH CGNL1 CHD1 CHD3 CHD4 CHD6 CHL1 CHN1 CHODL CHRDL1 CHST11 CHST15 CHSY3 CHURC1 CILP CIRBP CIRSR CLASP2 CLCN7 CLDN1 CLDN11 CLEC16A CLEC2D CLIC4 CLIC5 CLIP1 CLK1 CLMN CLSTN2 CLSTN3 CLTA CLTB CLTCL1 CMIP CMSS1 CMTM8 CNIH3 CNKSR2 CNOT10 CNOT12 CNTN1 CNTN3 CNTN4 COBL COBLL1 COL11A1 COL12A1 COL14A1 COL15A1 COL16A1 COL1A1 COL1A2 COL21A1 COL23A1 COL27A1 COL4A1 COL4A2 COL4A3 COL4A4 COL5A1 COL5A2 COL5A3 COL6A2 COL6A6 COL8A1 COLEC12 COLGALT2 COMMD10 CORO1C CORO2B CPEB3 CPED1 CPLANE1 CPQ CPXM2 CRACDL CRACR2B CREB5 CRIM1 CRISPLD2 CRPPA CRY1 CRY2 CRYBG3 CRYZL1 CSF1 CSGALNACT1 CSRNP3 CSRP1 CSTF3 CTDSPL CTIF CTNNA3 CTNNB1 CTNND1 CTNND2 CTTN CTTNBP2 CUX1 CXCL12 CXCL14 CYP1B1 CYP4F12 CYP4X1 CYP7B1 CYRIB CYS1 CYSTM1 CYTH1 CYTH3 D2HGDH DAAM1 DAAM2 DAB1 DAPK1 DAPK2 DAZAP1 DBN1 DCBLD2 DCDC2C DCLK1 DCLK2 DCN DDAH1 DDB2 DDR2 DDX10 DDX17 DDX21 DDX46 DDX6 DDX60L DENND2A DENND5B DEPTOR DGKH DHRS3 DIAPH1 DIAPH2 DIO2 DIP2C DIPK1A DIS3L2 DISC1 DISP1 DIXDC1 DKK2 DKK3 DLC1 DLEU7 DLG1 DLG2 DLGAP2 DLGAP4 DMD DMXL2 DNAJA1 DNAJB1 DNAJC10 DNHD1 DNM1 DNM2 DNM3 DNMT3A DOCK10 DOCK11 DOCK4 DOCK5 DOCK6 DOCK8 DOCK9 DOK5 DOK6 DPH6 DPP4 DPT DPYD DPYSL3 DRC8 DSCAML1 DSE DST DTD1 DTNB DTWD1 DYNC1H1 DYNC1I1 DYNC1LI2 DYNC2H1 DYNC2LI1 DZIP1 EBF1 EBF2 EBF3 EBNA1BP2 ECHDC2 EDA EDNRA EEA1 EEF2K EEIG2 EFCAB13 EFEMP1 EFHD1 EFNA5 EGFLAM EGFR EGR1 EHBP1 EHBP1L1 ELAPOR2 ELF1 ELL ELL2 ELMO1 ELN ELOVL5 ELP2 EMILIN2 EML1 EML4 EMP1 ENAH ENG ENOX1 ENPEP ENPP1 ENPP2 ENSA ENTPD1 ENTPD6 EPAS1 EPB41L1 EPB41L2 EPB41L3 EPB41L4A EPHA3 EPHA6 EPHB2 EPN2 EPS8 EPS8L2 EPSTI1 ERBB2 ERBB4 ERCC1 ERCC6L2 ERI3 ERRFI1 ESR1 ESYT2 ETV1 ETV6 EVC2 EVI5 EXOC1 EXOC2 EXOC6 EXOC6B EXPH5 EXT1 EYA2 EZR F3 FABP4 FAF1 FAM107B FAM110B FAM114A1 FAM117B FAM135A FAM13A FAM171A1 FAM184A FAM185A FAM20A FAM228B FAM241A FAM53B FAM78B FANCC FAP FAR2 FARP2 FARSB FASN FAT1 FAT4 FBLN1 FBLN2 FBLN5 FBN1 FBN2 FBXL17 FBXL18 FBXL20 FBXL5 FBXL7 FBXO22 FBXO28 FBXO9 FBXW2 FCHSD2 FER FERMT2 FGD4 FGD5 FGF1 FGF10 FGF12 FGF13 FGF14 FGF7 FGFR1 FGFR2 FGGY FGL2 FHAD1 FHL1 FHL2 FHOD3 FIGN FILIP1 FILIP1L FKBP5 FLNB FLOT1 FLRT2 FLVCR2 FMN2 FMNL2 FMO1 FMO2 FN1 FNBP1 FNDC1 FNDC3A FNDC3B FNIP2 FOSB FOXK1 FOXN2 FOXN3 FOXO1 FOXO3 FOXP1 FOXP2 FRAS1 FREM1 FRMD3 FRMD4A FRMD4B FRY FSD1L FSTL1 FTO FUT8 FXR1 FXYD6 FYN GAB1 GAB2 GABARAPL1 GABBR1 GABPB2 GABRE GADD45B GAK GALM GALNT10 GALNT12 GALNT13 GALNT15 GALNT16 GALNT17 GALNT18 GALNT2 GALNTL6 GAREM1 GARNL3 GAS6 GAS7 GASK1A GASK1B GATA6 GBE1 GBP1 GDPD5 GEM GFPT2 GFRA1 GGA1 GGA3 GGT5 GHR GIPC1 GK5 GLCCI1 GLI1 GLI2 GLI3 GLIPR2 GLIS1 GLIS3 GLS GLUD1 GLUL GMDS GNA11 GNA14 GNAI1 GNAL GNAQ GNAS GNG2 GOLGA3 GOLGA4 GOLGA6L4 GOLGA8A GOLGA8B GOLGB1 GOLIM4 GPATCH2L GPC1 GPC3 GPC4 GPC6 GPCPD1 GPHN GPI GPM6B GPR135 GPRC5A GPSM2 GPX3 GRAMD2B GREB1 GREB1L GREM2 GRIA1 GRIA3 GRID1 GRID2 GRK5 GRM7 GSE1 GSN GTF2I GTF2IRD1 GUCY1A1 GUCY1A2 GUCY1B1 GXYLT2 HAS2 HCN1 HDAC4 HDAC7 HDAC9 HEATR5A HEG1 HEPH HERC1 HERC6 HEYL HGF HHAT HHIP HIBCH HIF3A HIP1 HIPK2 HIPK3 HIVEP1 HIVEP2 HIVEP3 HLA-E HLCS HMBOX1 HMCN1 HMCN2 HMGCLL1 HNRNPC HNRNPDL HNRNPL HNRNPLL HNRNPU HPSE2 HRH1 HS6ST1 HSD17B14 HSPA12A HSPA1A HSPA1B HSPB8 HSPD1 HSPG2 HSPH1 HTRA3 HUNK HYCC1 IBTK ICE2 IDE IER2 IFI16 IFRD1 IFT25 IFT88 IGF1 IGF1R IGF2BP2 IGFBP4 IGFBP5 IGFBP6 IGFBP7 IGFN1 IGSF10 IKZF2 IL13RA1 IL16 IL18 IL1RAPL1 IL33 IL34 IL4R IL6ST IMMP1L IMMP2L IMPA2 INF2 INPP4A INPP5F INPPL1 INTS6 INTS6L INTS9 INTU INVS IPO11 IQCK IQGAP1 IQSEC1 IRAK1BP1 IRAK3 IRF1 IRS2 ITGA1 ITGA11 ITGA3 ITGA6 ITGA7 ITGA8 ITGA9 ITGB1 ITGB3 ITGB4 ITGB5 ITGB8 ITGBL1 ITIH5 ITM2B ITPKB ITPKC ITPR1 ITPR2 ITPR3 IWS1 JADE1 JADE2 JAG1 JAK1 JAK2 JAM2 JAM3 JAZF1 JDP2 JMJD1C JUN JUND KALRN KANK1 KANK2 KANK4 KANSL1L KANSL3 KAT7 KATNBL1 KAZN KCNB2 KCND2 KCNIP1 KCNK2 KCNMB1 KCNMB2 KCNMB4 KCNT2 KCTD1 KCTD20 KCTD9 KDM2B KDM3A KDM3B KDM7A KHDRBS3 KIAA0232 KIAA0825 KIAA1217 KIAA1671 KIAA1755 KIAA1958 KIF13A KIF1B KIF5B KIFAP3 KITLG KLC1 KLF12 KLF2 KLF3 KLF4 KLF5 KLF6 KLF7 KLF9 KLHDC1 KLHL13 KLHL20 KLHL29 KLHL3 KLHL4 KLRG2 KMT2A KMT5B KPNA3 KREMEN1 KRT15 KRT19 KTN1 L1TD1 L2HGDH L3MBTL4 LAMA2 LAMA3 LAMA4 LAMA5 LAMB1 LAMC1 LAMC3 LANCL1 LARP1 LCLAT1 LDAH LDB1 LDB2 LDHA LDLR LDLRAD3 LDLRAD4 LENG8 LEPR LGR4 LHCGR LHFPL2 LHFPL6 LIFR LIMA1 LIMCH1 LIMK2 LIMS2 LMCD1 LMF1 LMNA LMO3 LMO7 LMOD1 LMX1A LONRF1 LONRF2 LONRF3 LOXL1 LOXL2 LPAR1 LPCAT2 LPP LRCH1 LRFN5 LRIG1 LRIG3 LRMDA LRP1B LRP4 LRRC1 LRRC17 LRRC2 LRRC4C LRRC7 LRRC71 LRRC8C LRRC8D LRRFIP1 LSAMP LSP1 LTBP1 LTBP2 LTBP3 LTBP4 LUC7L3 MACF1 MAGED1 MAGI1 MAGI2 MAGI3 MALRD1 MAMDC2 MAML2 MAML3 MAN1A1 MAN1A2 MAN1C1 MAN2A1 MAP1B MAP2 MAP3K1 MAP3K14 MAP3K20 MAP3K4 MAP3K5 MAP3K6 MAP3K7 MAP3K8 MAP4 MAP4K4 MAP7D3 MAPK10 MAPK8IP3 MAPKAP1 MAPRE2 MARK1 MAST2 MAST4 MATN2 MB21D2 MBNL1 MBNL2 MBOAT1 MBP MBTD1 MCC MCOLN3 MCTP1 MCTP2 MDFIC ME1 MED12L MED13L MEDAG MEF2C MEGF6 MEGF9 MEIS1 MEIS2 MEOX2 MERTK MET METTL16 METTL24 MFAP5 MFSD6 MGAT5 MGLL MGP MGST1 MIA3 MIB1 MICAL2 MICAL3 MICALL2 MID1 MINDY2 MINDY4 MIPOL1 MIS18BP1 MITF MKLN1 MLH3 MLLT3 MLPH MLXIPL MME MMP16 MMP19 MMP2 MMP28 MN1 MOB3B MORC3 MORC4 MPDZ MPRIP MPZL1 MRAS MRC2 MROH9 MRPL1 MRPS28 MRPS6 MRTFA MRTFB MSH2 MSI2 MSN MSR1 MSRA MT-ND3 MT2A MTAP MTCL1 MTCL2 MTERF4 MTG1 MTHFR MTMR12 MTSS1 MTURN MTUS1 MUC1 MUC20 MX2 MXI1 MXRA5 MXRA7 MYADM MYCBP2 MYEF2 MYH9 MYL9 MYLIP MYLK MYO10 MYO1B MYO1C MYO1D MYO1E MYO5B MYO6 MYO9B MYOF NAALAD2 NAALADL2 NAB1 NABP1 NALCN NAMPT NAV1 NAV2 NAV3 NBEA NBEAL1 NBL1 NBN NCALD NCAM2 NCEH1 NCK2 NCKAP5 NCKAP5L NCOA3 NDFIP2 NDRG1 NDUFAF6 NEBL NEDD9 NEGR1 NEO1 NEURL1B NEXN NFATC1 NFATC2 NFATC3 NFE2L2 NFIA NFIB NFIL3 NGFR NHS NHSL1 NHSL2 NHSL3 NIBAN1 NIBAN2 NID2 NIN NINL NIPAL2 NISCH NLGN1 NLK NLRP1 NMD3 NMNAT3 NMT1 NNMT NOS1 NOS1AP NOTCH2 NOTCH3 NOVA1 NOX4 NPAS3 NPEPL1 NPRL3 NPY1R NR2F1 NR2F2 NR3C1 NR3C2 NR4A1 NR6A1 NRBP2 NREP NRF1 NRP1 NRP2 NRXN3 NSD2 NT5C3A NT5DC1 NT5DC3 NTM NTN1 NTN4 NTNG1 NTRK2 NTRK3 NUAK1 NUDT4 NUFIP2 NUMA1 NUMBL NUP93 NVL NXN OAF OBSCN OFD1 OGDH OLFML2B OPHN1 OPTN OR2H2 ORC3 OSBPL10 OSBPL1A OSBPL2 OSMR OSR2 OTUD7B OXNAD1 OXR1 P3H2 PABPC1 PABPN1 PACS2 PACSIN2 PAK3 PAK4 PALLD PALM PALM2AKAP2 PALMD PAMR1 PAPLN PAPPA PAPSS2 PARD3 PARD3B PARP14 PARP6 PARP8 PARVA PATJ PAWR PBRM1 PBX1 PBX3 PBX4 PCBP3 PCDH11X PCDH7 PCDH9 PCED1B PCNX2 PCOLCE2 PCSK5 PCSK6 PCSK7 PDE10A PDE1A PDE3A PDE4B PDE4D PDE4DIP PDE5A PDE7A PDE7B PDGFC PDGFD PDGFRA PDGFRL PDK4 PDLIM1 PDLIM3 PDLIM5 PDLIM7 PDPN PDS5B PDXK PDZD2 PDZRN3 PDZRN4 PEAK1 PEAR1 PELI1 PER2 PGM5 PGR PHACTR1 PHACTR2 PHACTR4 PHF20 PHF21A PHKB PHLDB1 PHLDB2 PHLPP1 PI16 PIAS1 PIBF1 PID1 PIEZO2 PIK3CB PIK3R1 PILRB PIP4K2A PIP5K1A PITPNC1 PITPNM2 PKD2 PKDCC PKNOX2 PKP4 PLA2G6 PLA2R1 PLAC9 PLCB1 PLCB4 PLCE1 PLCG2 PLCL1 PLCL2 PLD5 PLEC PLEKHA2 PLEKHA4 PLEKHA6 PLEKHA7 PLEKHG1 PLEKHH2 PLEKHM1 PLIN2 PLPP3 PLSCR1 PLSCR4 PLXDC1 PLXDC2 PLXNA2 PLXNA4 PLXNB1 PLXNC1 PLXND1 PMF1 PNRC1 PODN POGZ POLR2B PON3 POSTN PPA1 PPARG PPFIA2 PPFIBP1 PPIP5K2 PPL PPP1CB PPP1R12B PPP1R12C PPP1R13B PPP1R15A PPP1R15B PPP1R9A PPP2R1B PPP2R2A PPP2R3A PPP3CA PPP3CC PRDM1 PRDM5 PRDM6 PRDX6 PREPL PREX2 PRH1 PRICKLE1 PRICKLE2 PRKAA2 PRKACB PRKAR1B PRKCA PRKCH PRKD1 PRKG1 PRKG2 PRKN PRKRIP1 PRKX PRMT2 PROCR PROS1 PRPF40A PRPF40B PRPF6 PRR14L PRR16 PRRC2C PRRG1 PRRX1 PRSS23 PRTFDC1 PRTG PSD3 PSMD11 PTBP2 PTBP3 PTCH1 PTCH2 PTEN PTGDS PTGER3 PTGFR PTGIS PTH2R PTK7 PTOV1 PTPN13 PTPN14 PTPN4 PTPN9 PTPRD PTPRF PTPRJ PTPRK PTPRS PUM2 PXDC1 PXDN PXDNL PXN PYGB RAB11A RAB11FIP3 RAB11FIP5 RAB1A RAB23 RAB27A RAB31 RAB8B RABGAP1 RABGAP1L RABGEF1 RABL2B RAD51B RAD52 RADIL RAI1 RAI14 RAI2 RALA RALGPS2 RAP1GDS1 RAPGEF1 RAPGEF2 RAPGEF5 RAPH1 RARB RASA2 RASAL2 RASGRF2 RASSF2 RASSF8 RB1 RBCK1 RBFOX2 RBM28 RBMS1 RBMS2 RBMS3 RBMX RBPJ RBPMS RC3H2 RCAN2 RCOR1 RECK REEP3 RELN RERE RERG RETREG1 REV3L RFTN1 RFTN2 RFX2 RFX7 RFX8 RGCC RGL1 RGMA RGS6 RHEB RHOA RHOBTB1 RHOBTB3 RHOJ RHOT1 RIGI RIPOR2 RIPOR3 RMDN2 RND3 RNF115 RNF150 RNF152 RNF180 RNF213 RNF217 RNF24 RNF38 ROBO1 ROBO2 ROCK1 ROCK2 ROR1 ROR2 RORA RPRD1A RPS27 RPS6KA3 RPS6KA5 RPS6KA6 RRAS2 RRBP1 RSPH3 RSPO3 RTN4 RTTN RUBCN RUNX1 RUNX1T1 RUNX2 S100A10 SAMD12 SAMD4A SAMD5 SAMHD1 SASH1 SBF2 SBSPON SCAF8 SCAPER SCARA3 SCARA5 SCD5 SCMH1 SCN7A SCUBE1 SDC2 SDCBP SDCBP2 SDK1 SEC22A SEC24B SEC63 SELENOP SEMA3A SEMA3B SEMA3C SEMA3D SEMA4A SEMA4D SEMA5A SEMA6A SEMA6D SENP5 SEPTIN11 SEPTIN6 SEPTIN7 SEPTIN9 SERINC5 SERPINE2 SERPINF1 SESN3 SESTD1 SETBP1 SF3B1 SFI1 SGCD SGIP1 SGMS1 SGMS2 SH3BP5 SH3KBP1 SH3PXD2A SH3PXD2B SH3RF1 SH3RF3 SHC2 SHC3 SHISA6 SHOX2 SHPRH SHROOM3 SHTN1 SIK2 SIK3 SIN3B SIPA1L1 SIPA1L2 SIPA1L3 SIRT2 SKIL SLC12A2 SLC12A6 SLC16A12 SLC16A7 SLC19A2 SLC22A15 SLC22A23 SLC22A3 SLC23A2 SLC24A3 SLC25A12 SLC25A29 SLC25A33 SLC25A48 SLC26A5 SLC29A1 SLC2A1 SLC2A13 SLC2A3 SLC30A6 SLC36A1 SLC37A3 SLC38A2 SLC41A2 SLC4A4 SLC5A3 SLC60A2 SLC6A1 SLC7A2 SLC7A6 SLC8A1 SLC9A9 SLCO3A1 SLIT2 SLIT3 SLMAP SMAD3 SMARCA1 SMARCA2 SMCHD1 SMG6 SMG7 SMIM14 SMO SMPD4 SMURF1 SMURF2 SNED1 SNRK SNRNP70 SNTB2 SNTG2 SNX21 SNX25 SNX29 SNX6 SNX9 SOCS3 SOCS6 SOD2 SON SORBS1 SORBS2 SORBS3 SORCS2 SOX4 SOX5 SOX6 SP1 SP100 SP110 SP3 SPAG17 SPARC SPARCL1 SPAST SPATA13 SPATA6 SPATS2L SPECC1 SPECC1L SPEN SPG11 SPG7 SPICE1 SPIDR SPIN1 SPIRE1 SPOCK1 SPON1 SPON2 SPRED1 SPRY1 SPRY2 SPSB1 SPSB4 SPTAN1 SPTBN1 SPTLC2 SQSTM1 SREBF1 SREBF2 SREK1 SRGAP1 SRPK2 SRPX SRPX2 SRRM2 SRRT SRSF3 SRSF5 SRSF7 SSBP2 SSBP3 SSC5D ST3GAL1 ST3GAL5 ST7L ST8SIA1 STARD13 STARD9 STAT3 STAU2 STEAP4 STK17B STK32B STK35 STK38 STOM STON2 STT3B STUM STX12 STX16 STX7 STXBP4 STXBP5 STXBP6 SUCLA2 SUDS3 SUGCT SULF1 SULT1A1 SUMF1 SUN1 SUPT3H SUSD1 SUSD6 SVEP1 SVIL SWAP70 SWI5 SYBU SYCP2L SYN3 SYNE2 SYNE3 SYNJ2 SYNPO SYNPO2 SYT1 SYT11 SYTL4 TAB2 TAF4B TAFA2 TAFA5 TAGLN TANC1 TANC2 TARBP1 TARS3 TBC1D12 TBC1D32 TBC1D4 TBC1D9B TBL1X TBX15 TBX18 TBX3 TC2N TCAIM TCEA3 TCF25 TCF4 TCF7L1 TCF7L2 TCTN3 TDRD3 TEF TENM1 TENM2 TENM4 TENT5A TERF2IP TES TET1 TEX9 TFB1M TFPI TGFB2 TGFBI TGFBR1 TGFBR2 TGFBR3 THBS1 THBS2 THBS4 THSD4 THSD7A THSD7B THUMPD2 TIA1 TIAM1 TIAM2 TIMP2 TIMP3 TIPARP TJP1 TJP2 TLCD4 TLE1 TLE2 TLE4 TLE5 TLN2 TM7SF3 TMED5 TMEM120B TMEM131L TMEM132C TMEM135 TMEM144 TMEM14B TMEM230 TMEM67 TMOD1 TMOD3 TMSB10 TMTC1 TMTC2 TNFAIP2 TNFAIP6 TNFRSF14 TNFRSF21 TNIK TNKS TNN TNNI3K TNNT2 TNRC6C TNS1 TNS3 TNXB TOM1L2 TOP1 TOP2B TOP6BL TOX TPD52 TPK1 TPM1 TPM4 TPRG1 TPST1 TRABD2B TRAF5 TRAK1 TRAPPC12 TRERF1 TRHDE TRIB2 TRIM22 TRIM37 TRIO TRIOBP TRIP10 TRMT11 TRMT9B TRPS1 TRPV1 TSC2 TSC22D2 TSEN2 TSHZ1 TSHZ2 TSHZ3 TSLIG1 TSPAN11 TSPAN14 TSPAN5 TSPAN9 TSPYL2 TTC12 TTC14 TTC39C TTC7A TTLL3 TTLL7 TUB TUBB6 TUG1 TUSC3 TVP23C TWIST1 TWIST2 TXNIP UACA UAP1 UBA2 UBASH3B UBE2E2 UBE2H UBE2R2 UBL3 UBR1 UBR4 UBTD2 UGDH UGP2 ULK1 UNC13B UNC13C UPF3A URGCP URI1 USP14 USP25 USP33 USP40 USP47 USP53 USP54 USP7 UST UTRN VAV2 VAV3 VCAN VCL VEGFA VEGFC VGLL4 VIM VIPR2 VIT VPS13B VPS53 VSIR VSTM4 VTA1 VWA8 WASF3 WASHC1 WDFY2 WDR13 WDR27 WEE1 WHAMM WIPF1 WIPF2 WIPI1 WLS WNT11 WNT9A WTAP WTIP WWTR1 XG XKR6 XPO1 XPR1 XRRA1 XYLT1 YAP1 YBX3 YWHAG ZBTB16 ZBTB20 ZBTB4 ZBTB44 ZBTB46 ZBTB7A ZBTB7C ZBTB8A ZC2HC1A ZC3H12B ZC3HAV1 ZC4H2 ZDHHC14 ZDHHC7 ZDHHC9 ZEB2 ZFAND5 ZFHX3 ZFP36 ZFP36L1 ZFPM2 ZFR ZHX2 ZKSCAN1 ZMAT1 ZMAT3 ZMIZ1 ZMYM4 ZNF197 ZNF248 ZNF254 ZNF282 ZNF362 ZNF385B ZNF385D ZNF420 ZNF423 ZNF44 ZNF451 ZNF462 ZNF483 ZNF521 ZNF528 ZNF532 ZNF587 ZNF587B ZNF592 ZNF608 ZNF700 ZNF721 ZNF780B ZNF827 ZNF98 ZNRF2 ZNRF3 ZSWIM5 ZSWIM6 ZXDC
